Source: Rummagene, which extracts columns of genes from supplementary tables. Genes are given as human symbols even where the study used another organism, and not in the table's order.

Genes (8): BNIP3L, CAD, EIF2AK3, FKBP8, GAPDH, MAP1LC3A, PLD1, RASSF1
Column: ijms-25-01489.nxml-Table_2-Proteins_Involved_in_Canonical_Signaling_Pathway

Paper: PMC10855792
